Source: Rummagene, which extracts columns of genes from supplementary tables. Genes are given as human symbols even where the study used another organism, and not in the table's order.

Genes (1688): AARD, ABCA1, ABCA13, ABCA4, ABCA6, ABCA8, ABCC3, ABCC4, ABCC9, ABCG1, ABHD1, ABHD13, ABTB3, ACADL, ACKR3, ACOT4, ACOX2, ACP7, ACSL3, ACTG2, ACVR2B, ADAM12, ADAM28, ADAM8, ADAMTS14, ADAMTS16, ADAMTS19, ADAMTS5, ADAMTS7, ADAMTSL3, ADAMTSL4, ADCYAP1, ADD2, ADGRB2, ADGRE1, ADGRF4, ADGRG2, ADGRG6, ADGRL3, ADPRHL1, ADRA1B, AFAP1, AFF3, AFP, AGMO, AGTR1, AIFM3, AIM2, AJUBA, AK5, AK8, AKNA, AKR1B1, AKR1B10, AKR1C1, AKR1C2, AKR1C3, AKR1E2, AKT3, ALDH1A1, ALDH1A2, ALDH1L2, ALDH2, ALDH3A1, ALDOC, ALG11, ALK, ALOXE3, ALPK3, AMDHD1, AMH, AMHR2, AMIGO2, AMOTL2, AMTN, ANGPTL2, ANK2, ANKFN1, ANKLE1, ANKRD10, ANKRD29, ANO9, ANPEP, ANXA6, AOC2, AOC3, AOPEP, APCDD1L, APLP1, APOL1, APOL3, AQP11, AQP8, ARC, ARG2, ARGLU1, ARHGAP23, ARHGAP28, ARHGAP31, ARHGDIB, ARHGEF25, ARHGEF38, ARHGEF6, ARHGEF7, ARK2C, ARL10, ARL4C, ARL9, ARMCX1, ARMCX2, ARMH4, ARSD, ARSI, ARTN, ASB2, ASPHD1, ASS1, ATF3, ATL1, ATP10B, ATP11A, ATP2B4, ATP6V0A4, ATP6V0D2, ATP7B, ATP8A2, AVIL, AWAT2, AXIN2, AXL, AZGP1, B3GALT4, B3GNT4, B3GNT7, B3GNT9, B4GALNT1, B4GALNT2, BAIAP2, BARX2, BATF2, BBLN, BBOX1, BCL2A1, BDKRB1, BDKRB2, BEAN1, BEGAIN, BEND7, BEX1, BEX2, BEX4, BGN, BHLHE41, BICDL1, BIK, BIVM, BMPER, BMPR1B, BORA, BRINP2, BRINP3, BRSK1, BRSK2, BSN, BSPRY, BST2, BTBD17, BTG2, C10orf90, C11orf96, C14orf39, C19orf81, C1QL4, C1R, C1RL, C1S, C1orf94, C20orf202, C2CD4A, C2orf66, C3, C3AR1, C3orf18, C6orf132, C6orf58, C7orf33, C7orf57, C9orf152, CA1, CA14, CA2, CA8, CA9, CAB39L, CABP1, CACNA1H, CACNB4, CACNG6, CALB1, CALCB, CALCRL, CALHM5, CAMK2B, CAMK4, CAND2, CAPN5, CAPS, CARS2, CASP1, CASZ1, CATSPER1, CBLC, CBLN3, CBX2, CCDC102B, CCDC120, CCDC136, CCDC141, CCDC148, CCDC73, CCDC92, CCIN, CCL2, CCL20, CCL26, CCL7, CCN4, CCNA1, CCNE2, CCPG1, CCR10, CD164L2, CD24, CD300C, CD40, CD53, CD6, CD68, CD74, CD80, CD82, CDA, CDADC1, CDC14B, CDC16, CDC50B, CDH10, CDH13, CDH22, CDH6, CDH7, CDK18, CDK20, CDKL2, CDKN1A, CDKN1C, CDKN2B, CDKN2D, CEACAM1, CEACAM19, CEACAM5, CEND1, CES4A, CFAP20DC, CFAP251, CFD, CFI, CHAMP1, CHI3L2, CHRM3, CHST2, CIB2, CIDEC, CIMAP3, CITED1, CKAP2, CKB, CLCN1, CLCN4, CLDN1, CLDN11, CLEC18B, CLIP4, CLN5, CLSTN3, CLU, CLYBL, CMPK2, CMTM3, CMTM7, CNTN1, CNTNAP1, CNTNAP3B, COL16A1, COL17A1, COL19A1, COL1A1, COL21A1, COL3A1, COL4A1, COL4A2, COL5A1, COL6A1, COL6A2, COL7A1, COLGALT2, COMMD3, COMMD6, CORO1A, CORO2A, CORO6, CPA6, CPEB1, CPED1, CPNE2, CPQ, CPT1C, CPVL, CPZ, CR2, CRABP1, CREB3L3, CREBRF, CREG2, CRIP2, CRISPLD2, CRYAB, CSAG1, CSAG3, CSF1, CSMD1, CSMD2, CSPG4, CSRP2, CST1, CSTA, CSTB, CTAG2, CTNND2, CTSB, CTSF, CTSH, CTSS, CTTNBP2, CUBN, CUL4A, CXCL2, CXCL5, CXCL6, CXCL8, CXCL9, CXXC4, CXXC5, CYB5R2, CYBRD1, CYFIP2, CYP24A1, CYP26B1, CYP27A1, CYP2B6, CYP3A5, CYP46A1, CYTH4, DAAM2, DAB2, DACH1, DACT3, DAPK2, DAPP1, DBNDD2, DBX2, DCDC1, DCLK1, DCUN1D2, DDO, DDX4, DDX60, DDX60L, DEF6, DENND2D, DEPP1, DGKB, DGKG, DGKI, DHDH, DHRS2, DIAPH3, DIO3, DIRAS1, DIS3, DLX3, DLX6, DMD, DMKN, DNAAF11, DNAH11, DNAH12, DNAH8, DNAJC12, DNAJC3, DNMT3B, DOCK11, DOCK9, DOK4, DOP1B, DPF3, DPP4, DPYSL4, DRC11, DTHD1, DTNB, DTX3, DUSP10, DUSP23, DUSP6, DYNC1I1, DYNC2I2, DYNLT2B, DYRK1B, DYSF, DZIP1, DZIP1L, EBF1, EBPL, ECM1, EDA, EEF1A2, EFCAB14, EFNB2, EFNB3, EGF, EGFL7, EGR2, EHD2, EID3, EIF4E3, ELAPOR1, ELF3, ELOVL4, ELOVL7, EMP1, EMP2, ENDOD1, ENDOU, ENOX1, ENPP4, ENTPD2, EPB41L3, EPB41L4B, EPCAM, EPGN, EPHA10, EPHA4, EPHA6, EPHA7, EPHB6, EPOR, EPSTI1, ERBB4, ERC2, ERCC5, ERRFI1, ESD, ESPN, ESR1, ESR2, ESRP1, ESYT3, EVC2, EXO5, F2R, F3, F5, FA2H, FABP4, FABP6, FAM107A, FAM110C, FAM114A1, FAM131B, FAM131C, FAM13C, FAM167B, FAM177B, FAM241B, FAM43B, FAM78B, FAP, FAR2, FARP1, FAT1, FAT3, FBLN1, FBN1, FBP1, FBXL3, FBXO10, FBXO2, FBXO32, FCGBP, FCHSD1, FCMR, FETUB, FGD3, FGF1, FGF12, FGF14, FGF22, FGF7, FGFR1, FGL2, FHL1, FILIP1, FKBP11, FKBP1B, FLI1, FLNC, FLRT3, FLVCR2, FMN1, FMN2, FMO5, FNDC3A, FOXQ1, FREM1, FRMD3, FRMD6, FRMPD3, FRY, FSIP2, FSTL5, FTCD, FTCDNL1, FUT8, FUT9, FYB1, FZD7, GAB3, GABRA1, GABRA2, GABRA3, GABRB2, GABRG1, GABRG3, GABRQ, GADD45A, GADD45G, GALNT12, GALNT14, GALNT5, GAP43, GAREM2, GARIN1A, GARIN1B, GAS6, GASK1B, GBP1, GBP2, GBP4, GBP5, GBP7, GBX1, GCNT3, GDF11, GDF15, GEM, GGACT, GGT7, GHR, GIMAP2, GIMAP5, GIMAP6, GJB2, GJC2, GK, GLDC, GLI1, GLI2, GLI3, GLIPR1, GLIPR2, GLIS2, GLMP, GLRB, GLRX, GLT8D2, GMNC, GNA14, GNB3, GOLGA7B, GOLGA8G, GPC4, GPC6, GPD1L, GPER1, GPR137B, GPR146, GPR150, GPR156, GPR162, GPR173, GPR180, GPR37, GPR39, GPR4, GPR82, GPR85, GPR87, GRAMD1C, GRAMD2B, GRAP, GREM1, GRIA3, GRID1, GRIN2A, GRIP2, GRM1, GRTP1, GSDME, GSN, GSTO2, GTF3C4, GUCY1A1, GUCY1A2, GYPC, H2AC6, H2BC12, H2BC21, HACL1, HADH, HAO1, HAP1, HAVCR1, HAVCR2, HBEGF, HCAR1, HECW1, HELB, HELZ2, HEPHL1, HERC6, HES2, HES7, HESX1, HGD, HGF, HHAT, HHIPL2, HHLA2, HKDC1, HLA-DMA, HLA-F, HLF, HLX, HMOX1, HNRNPA1L2, HOXA3, HOXA5, HOXA6, HOXB9, HOXC8, HOXD13, HPCAL4, HPSE, HR, HRCT1, HS3ST1, HS3ST3B1, HS3ST5, HS6ST2, HSD11B1, HSD17B14, HSD17B6, HSD17B8, HSD3B7, HSDL2, HSH2D, HSPB8, HTRA1, IDS, IER5L, IFI16, IFI27, IFI27L2, IFI35, IFI44, IFI6, IFITM1, IGF1R, IGF2, IGF2BP1, IGFBP3, IGFBP5, IGFBP6, IGSF3, IKZF2, IL11, IL12RB1, IL13RA2, IL15, IL17REL, IL18R1, IL1A, IL1R1, IL1R2, IL1RAPL2, IL1RN, IL31RA, IL32, IL33, IL33R, IMPG2, ING1, INHBA, INKA1, INPP5J, INSC, INSIG1, INTS6, IPO5, IQGAP2, IRF5, IRF6, IRF7, IRX5, ISG15, ITGA1, ITGA4, ITGA5, ITGB2, ITGB4, ITGB6, ITGBL1, JAGN1, JAK2, JAKMIP3, JAM3, JDP2, KANK2, KCNB1, KCNC3, KCND1, KCNE4, KCNF1, KCNG1, KCNG3, KCNH8, KCNJ12, KCNJ14, KCNJ15, KCNJ2, KCNJ6, KCNK10, KCNK12, KCNK13, KCNK15, KCNK2, KCNK3, KCNMA1, KCNMB2, KCNN3, KCNQ2, KCP, KCTD12, KDELR3, KIAA1958, KIF21B, KITLG, KLC3, KLF12, KLF5, KLF6, KLHDC9, KLHL35, KMO, KPNA3, KPNA7, KREMEN2, KRT15, KRT19, KRT20, KRT32, KRT34, KRT37, KRT38, KRT6A, KRT75, KRT80, KRTAP2-3, KSR1, KSR2, LAD1, LAMP1, LASP1, LCE3D, LCE3E, LCN2, LCP1, LFNG, LGALS2, LGR5, LIG4, LIPG, LMO1, LMO2, LOC102725191, LOXL1, LOXL3, LPAR6, LPCAT2, LPL, LPO, LRATD1, LRATD2, LRCH1, LRFN5, LRG1, LRIG1, LRMDA, LRP1, LRRC31, LRRC61, LRRC63, LRRK2, LRRN3, LRRTM3, LSAMP, LTBP1, LUM, LUZP2, LYPD1, LYPD6, LYST, LYZ, LZTS3, MAGEA1, MAGEA10, MAGEA11, MAGEA4, MAGEA6, MAGEH1, MAGI2, MAMSTR, MAN1A1, MAP1A, MAP2, MAP3K15, MAP3K7CL, MAP6, MAPK15, MAPK8IP2, MARCHF2, MASP1, MBNL2, MCAM, MCF2L2, MCM9, MED4, MEI1, MELTF, MEOX1, METRNL, METTL27, MFGE8, MGAM2, MGAT5, MGAT5B, MICAL1, MICB, MILR1, MISP, MKRN2OS, MLLT11, MME, MMP1, MMP10, MMP11, MMP13, MMP14, MMP2, MMP24, MMP24OS, MMP25, MMP3, MMP7, MMP9, MMRN2, MNMIP1, MOSPD3, MOXD1, MPP1, MPP2, MPZL2, MR1, MRAP2, MRAS, MRGPRX3, MRPS2, MSMP, MSR1, MSS51, MSTN, MT1F, MT1X, MTMR11, MTMR8, MTSS1, MTUS1, MUC13, MUC5AC, MUC5B, MUC6, MVB12B, MVP, MX1, MX2, MXRA8, MYB, MYCBP, MYCBP2, MYEF2, MYEOV, MYH10, MYH14, MYH15, MYL10, MYLK, MYO7A, MYOM3, MYPN, MZT1, NACAD, NALCN, NALF2, NAV1, NAV2, NAV3, NAXD, NCALD, NCAM1, NCAM2, NCF2, NCKAP5, NDFIP2, NDNF, NDRG1, NDRG4, NDUFC1, NEB, NEBL, NEK5, NEURL1, NEURL3, NFATC2, NHERF2, NHLRC1, NIBAN1, NID1, NID2, NIPAL4, NIPSNAP3A, NKAIN3, NKX3-1, NLRC5, NOD2, NOL4, NOL4L, NOS1, NOSTRIN, NPB, NPM2, NPNT, NPR3, NPTX2, NPTXR, NPW, NR4A1, NR5A2, NR6A1, NRARP, NRBP2, NRCAM, NRG1, NRP2, NRTN, NRXN1, NSMCE1, NTN4, NTNG1, NTNG2, NTS, NUDT15, NUP210, NWD1, NXF3, NXPE3, NYNRIN, OAS2, OASL, OBI1, OCA2, OGN, OLFM2, OLFML2B, OMD, ONECUT1, OR14K1, OR2L13, OR2L3, OSBP2, OSBPL10, OSBPL6, OTULINL, OVGP1, OXTR, P2RX7, P3H3, P4HA2, P4HA3, PADI2, PAG1, PALD1, PALM, PALM2AKAP2, PANX2, PAPLN, PAPPA, PAPPA2, PAQR3, PAQR7, PAQR9, PARD3B, PARD6G, PARM1, PARP10, PARP11, PCBP3, PCBP4, PCCA, PCDH1, PCDH15, PCDH7, PCDHAC2, PCDHGA5, PCDHGC5, PCGF5, PCID2, PCSK1N, PCSK5, PCSK9, PDCD1LG2, PDE1A, PDE3A, PDE4B, PDGFD, PDGFRA, PDGFRB, PDLIM3, PDP1, PDPN, PDZD2, PDZD7, PELI2, PER2, PFN4, PGF, PGM5, PHLDA2, PHLDA3, PHOSPHO1, PIBF1, PID1, PIGR, PIK3R3, PINK1, PKDCC, PKHD1, PKIG, PKN3, PLA1A, PLA2G4A, PLA2G4C, PLA2G7, PLAAT4, PLAGL2, PLAT, PLB1, PLCG2, PLCL2, PLCXD3, PLD5, PLEKHA4, PLEKHF1, PLEKHG4, PLPPR4, PLPPR5, PLXDC2, PLXNC1, PMEPA1, PMP22, PMPCA, PNLIPRP3, PNPLA7, PNRC2, POF1B, POGLUT2, PON1, POSTN, POU3F2, PPARA, PPARD, PPARG, PPEF1, PPFIBP2, PPP2R2B, PPP4R4, PRAC1, PRAME, PRDM1, PRDM8, PRG4, PRLR, PROCA1, PROM2, PROX1, PRPH, PRR29, PRR3, PRRG4, PRRT2, PRRX1, PRRX2, PRSS12, PRSS23, PRSS35, PRTG, PRUNE2, PSMB9, PSORS1C1, PSTPIP2, PTCH1, PTCH2, PTCHD1, PTGS1, PTGS2, PTHLH, PTK7, PTP4A3, PTPN20, PTPN22, PTPRB, PTPRG, PTPRM, PTPRU, PXK, PXYLP1, PYCARD, RAB11FIP4, RAB17, RAB20, RAB31, RAB33A, RAB39B, RAB3B, RAB5A, RAB6B, RAD21L1, RADIL, RAET1G, RAET1L, RAP1GAP, RAP2A, RASA3, RASD1, RASGEF1B, RASL11A, RASSF2, RASSF4, RASSF6, RASSF9, RB1, RBM26, RBM47, RBMS3, RBP7, RBPMS, RCAN2, RCBTB1, RCBTB2, RCN3, RDM1, REC8, REEP2, REG4, RERG, RET, RETREG1, RFTN2, RFX8, RGCC, RGS11, RGS14, RGS17, RGS22, RGS3, RGS4, RGS7BP, RGS9, RHBDL2, RHOH, RIMKLB, RIMS3, RMND5A, RNASEH2B, RNF112, RNF128, RNF180, RNF182, RNF208, RNF43, ROBO4, RORA, RORB, ROS1, RPL14, RPL32, RPL7A, RPRML, RSAD2, RSPH1, RSPO2, RTL5, RTL9, RTN4R, RUNDC3A, RXRA, RYR3, S100A14, S100A9, S100P, SAA1, SAA2, SAA2-SAA4, SAA4, SAMD9, SAMD9L, SAMSN1, SARDH, SARM1, SATB1, SBSN, SCAF4, SCARA5, SCEL, SCG5, SCML1, SCN2A, SCN3A, SCN9A, SCNN1A, SCNN1G, SDC3, SDCBP2, SDSL, SEC14L4, SELL, SELPLG, SEMA3B, SEMA3C, SEMA3F, SEMA3G, SEMA4G, SEMA5A, SEMA6A, SEMA6B, SEMA7A, SEPTIN3, SERHL2, SERPINA1, SERPINA6, SERPINB2, SERPINB7, SERPIND1, SERPINE1, SERPINF1, SETDB2, SH2D1B, SH3BP1, SH3PXD2A, SH3RF2, SHC3, SHC4, SHH, SHISA2, SHISA4, SIDT1, SIMC1, SIPA1L2, SIX3, SLA, SLAIN1, SLC12A5, SLC14A1, SLC15A1, SLC15A3, SLC16A14, SLC25A23, SLC27A2, SLC2A10, SLC2A12, SLC2A3, SLC35G2, SLC37A1, SLC37A2, SLC40A1, SLC41A2, SLC43A3, SLC44A1, SLC45A1, SLC4A10, SLC4A8, SLC5A3, SLC66A1, SLC66A3, SLC67A1, SLC7A7, SLC7A8, SLC8A1, SLC8B1, SLC9A9, SLC9D1, SLCO2B1, SLITRK3, SLITRK5, SLPI, SMARCD3, SMCO4, SMIM29, SMIM3, SMIM31, SMO, SMTN, SNAI1, SNCAIP, SNCG, SNX10, SNX29, SNX30, SOCS1, SOD3, SOWAHB, SOX2, SOX21, SOX30, SPAG17, SPHK1, SPINK13, SPINK5, SPMIP4, SPOCK1, SPOCK3, SPON1, SPRY1, SPRY2, SPRYD7, SPSB2, SPTB, SPTBN5, SPTSSB, SRPRA, SRPX, SRPX2, SSC4D, SSPN, SSTR1, SSTR5, SSX1, ST14, ST6GALNAC1, ST8SIA5, STARD8, STATH, STC1, STIMATE-MUSTN1, STK24, STK31, STMN3, STOX2, STRA6, STT3B, STUM, STX11, SUCLA2, SUGT1, SULF2, SULT1C2, SULT1C4, SUN3, SUSD4, SYK, SYNC, SYNE1, SYNE2, SYNPO, SYNPO2, SYT1, SYT11, SYT12, SYT13, SYT14, SYT16, SYT17, SYT7, SYT9, SYTL2, TACR1, TACR2, TAF7, TAF7L, TAFA3, TAGLN3, TAL1, TAP1, TAPBPL, TBC1D4, TBC1D8B, TBCEL, TBX2, TBX20, TBX3, TCF7, TCIM, TCTA, TDRD3, TDRP, TENT5B, TENT5C, TERT, TEX30, TFAP2C, TFDP1, TFEB, TFEC, TFF1, TFF2, TFF3, TGDS, TGFB1I1, TGFB2, TGFBI, TGM4, THBS2, THEMIS2, THRB, TIE1, TIMP4, TINAGL1, TIPE3, TJP3, TLCD1, TLCD4, TLE2, TLE6, TLR2, TLR3, TLR5, TM4SF19, TM9SF2, TMC1, TMC8, TMCC2, TMCC3, TMEFF2, TMEM121, TMEM139, TMEM140, TMEM158, TMEM171, TMEM200A, TMEM200B, TMEM200C, TMEM220, TMEM221, TMEM229B, TMEM232, TMEM233, TMEM25, TMEM255B, TMEM266, TMEM45A, TMEM47, TMEM51, TMEM54, TMEM61, TMEM86B, TMOD1, TMT1B, TMTC4, TNFAIP2, TNFAIP6, TNFRSF14, TNFRSF9, TNIK, TNIP2, TNS1, TNS2, TNS4, TP53I11, TP63, TPMT, TPP2, TPPP, TRABD2A, TRAF1, TREM1, TRIM13, TRIM22, TRIM31, TRIM36, TRIM54, TRIM6, TRIM63, TRIM71, TRIM9, TRPC5OS, TRPM8, TRPV2, TRPV3, TRPV4, TSEN2, TSPAN13, TSPAN18, TSPEAR, TSPOAP1, TTC22, TTC39A, TTLL7, TTN, TTPA, TUB, TUBA1A, TUBAL3, TUBB2A, TUBB2B, TUBB3, TUBB4A, TUBGCP3, TXN, TXNDC15, TXNDC2, UBAC2, UBE2D4, UBE2L6, UCHL3, UCN, UCP2, UGGT2, UGT1A1, UGT1A8, ULBP1, ULBP2, UNC13D, UNC5C, UPF3A, UPP1, URM1, USP12, USP2, UTP14C, UTS2, VASH1, VCAM1, VEPH1, VGF, VGLL2, VLDLR, VMAC, VN1R1, VPS36, VSTM2L, VWA3B, VWA5A, VWA7, WDFY2, WDR72, WIPF1, WNK2, WNK4, WNT2, WNT7B, WSCD1, WWC3, XAF1, XAGE2, XIRP2, XKR9, XYLT1, YPEL1, YPEL4, YPEL5, ZBTB18, ZBTB20, ZBTB34, ZBTB43, ZBTB47, ZC2HC1C, ZC3H12B, ZC4H2, ZCWPW2, ZDHHC1, ZDHHC11, ZFP14, ZFP82, ZIC2, ZIC5, ZMAT4, ZMIZ1, ZMYND15, ZNF100, ZNF140, ZNF141, ZNF185, ZNF189, ZNF222, ZNF223, ZNF253, ZNF256, ZNF260, ZNF268, ZNF28, ZNF280A, ZNF300, ZNF320, ZNF350, ZNF365, ZNF367, ZNF37A, ZNF383, ZNF404, ZNF420, ZNF429, ZNF43, ZNF461, ZNF467, ZNF468, ZNF470, ZNF486, ZNF491, ZNF493, ZNF506, ZNF527, ZNF529, ZNF551, ZNF577, ZNF583, ZNF585A, ZNF585B, ZNF595, ZNF606, ZNF607, ZNF613, ZNF614, ZNF615, ZNF618, ZNF641, ZNF648, ZNF649, ZNF665, ZNF671, ZNF680, ZNF681, ZNF703, ZNF718, ZNF721, ZNF736, ZNF738, ZNF761, ZNF772, ZNF804B, ZNF813, ZNF814, ZNF816, ZNF850, ZNF860, ZNF883, ZNF91, ZPLD1, ZYG11A
Column: 42003_2021_2520_MOESM8_ESM.xlsx-Supplementary_Data_1-Unnamed_0
Caption: CdGAP-depleted PC-3 cells compared to control shRNA PC-3 cells. Differential gene expression analysis identified **1**  Supplementary Data 1

Genes (1691): AARD, ABCA1, ABCA13, ABCA4, ABCA6, ABCA8, ABCC3, ABCC4, ABCC9, ABCG1, ABHD1, ABHD13, ABTB3, ACADL, ACKR3, ACOT4, ACOX2, ACP7, ACSL3, ACTG2, ACTL10, ACVR2B, ADAM12, ADAM28, ADAM8, ADAMTS14, ADAMTS16, ADAMTS19, ADAMTS5, ADAMTS7, ADAMTSL3, ADAMTSL4, ADCYAP1, ADD2, ADGRB2, ADGRE1, ADGRF4, ADGRG2, ADGRG6, ADGRL3, ADPRHL1, ADRA1B, AFAP1, AFF3, AFP, AGMO, AGTR1, AIFM3, AIM2, AJUBA, AK5, AK8, AKNA, AKR1B1, AKR1B10, AKR1C1, AKR1C2, AKR1C3, AKR1E2, AKT3, ALDH1A1, ALDH1A2, ALDH1L2, ALDH2, ALDH3A1, ALDOC, ALG11, ALK, ALOXE3, ALPK3, AMDHD1, AMH, AMHR2, AMIGO2, AMOTL2, AMTN, ANGPTL2, ANK2, ANKFN1, ANKLE1, ANKRD10, ANKRD29, ANO9, ANPEP, ANXA6, AOC2, AOC3, AOPEP, APCDD1L, APLP1, APOL1, APOL3, AQP11, AQP8, ARC, ARG2, ARGLU1, ARHGAP23, ARHGAP28, ARHGAP31, ARHGDIB, ARHGEF25, ARHGEF38, ARHGEF6, ARHGEF7, ARK2C, ARL10, ARL4C, ARL9, ARMCX1, ARMCX2, ARMH4, ARSD, ARSI, ARTN, ASB2, ASPHD1, ASS1, ATF3, ATL1, ATP10B, ATP11A, ATP2B4, ATP6V0A4, ATP6V0D2, ATP7B, ATP8A2, AVIL, AWAT2, AXIN2, AXL, AZGP1, B3GALT4, B3GNT4, B3GNT7, B3GNT9, B4GALNT1, B4GALNT2, BAIAP2, BARX2, BATF2, BBLN, BBOX1, BCL2A1, BDKRB1, BDKRB2, BEAN1, BEGAIN, BEND7, BEX1, BEX2, BEX4, BGN, BHLHE41, BICDL1, BIK, BIVM, BMPER, BMPR1B, BORA, BRINP2, BRINP3, BRSK1, BRSK2, BSN, BSPRY, BST2, BTBD17, BTG2, C10orf90, C11orf96, C14orf39, C19orf81, C1QL4, C1R, C1RL, C1S, C1orf94, C20orf202, C2CD4A, C2orf66, C3, C3AR1, C3orf18, C6orf132, C6orf58, C7orf33, C7orf57, C9orf152, CA1, CA14, CA2, CA8, CA9, CAB39L, CABP1, CACNA1H, CACNB4, CACNG6, CALB1, CALCB, CALCRL, CALHM5, CAMK2B, CAMK4, CAND2, CAPN5, CAPS, CARS2, CASP1, CASZ1, CATSPER1, CBLC, CBLN3, CBX2, CCDC102B, CCDC120, CCDC136, CCDC141, CCDC148, CCDC73, CCDC92, CCIN, CCL2, CCL20, CCL26, CCL7, CCN4, CCNA1, CCNE2, CCPG1, CCR10, CD164L2, CD24, CD300C, CD40, CD53, CD6, CD68, CD74, CD80, CD82, CDA, CDADC1, CDC14B, CDC16, CDC50B, CDH10, CDH13, CDH22, CDH6, CDH7, CDK18, CDK20, CDKL2, CDKN1A, CDKN1C, CDKN2B, CDKN2D, CEACAM1, CEACAM19, CEACAM5, CEND1, CES4A, CFAP20DC, CFAP251, CFD, CFI, CHAMP1, CHI3L2, CHN2, CHRM3, CHST2, CIB2, CIDEC, CIMAP3, CITED1, CKAP2, CKB, CLCN1, CLCN4, CLDN1, CLDN11, CLEC18B, CLIP4, CLN5, CLSTN3, CLU, CLYBL, CMPK2, CMTM3, CMTM7, CNTN1, CNTNAP1, CNTNAP3B, COL16A1, COL17A1, COL19A1, COL1A1, COL21A1, COL3A1, COL4A1, COL4A2, COL5A1, COL6A1, COL6A2, COL7A1, COLGALT2, COMMD3, COMMD6, CORO1A, CORO2A, CORO6, CPA6, CPEB1, CPED1, CPNE2, CPQ, CPT1C, CPVL, CPZ, CR2, CRABP1, CREB3L3, CREBRF, CREG2, CRIP2, CRISPLD2, CRYAB, CSAG1, CSAG3, CSF1, CSMD1, CSMD2, CSPG4, CSRP2, CST1, CSTA, CSTB, CTAG2, CTNND2, CTSB, CTSF, CTSH, CTSS, CTTNBP2, CUBN, CUL4A, CXCL2, CXCL5, CXCL6, CXCL8, CXCL9, CXXC4, CXXC5, CYB5R2, CYBRD1, CYFIP2, CYP24A1, CYP26B1, CYP27A1, CYP2B6, CYP3A5, CYP46A1, CYTH4, DAAM2, DAB2, DACH1, DACT3, DAPK2, DAPP1, DBNDD2, DBX2, DCAF5, DCDC1, DCLK1, DCUN1D2, DDO, DDX4, DDX60, DDX60L, DEF6, DENND2D, DEPP1, DGKB, DGKG, DGKI, DHDH, DHRS2, DIAPH3, DIO3, DIRAS1, DIS3, DLX3, DLX6, DMD, DMKN, DNAAF11, DNAH11, DNAH12, DNAH8, DNAJC12, DNAJC3, DNMT3B, DOCK11, DOCK9, DOK4, DOP1B, DPF3, DPP4, DPYSL4, DRC11, DTHD1, DTNB, DTX3, DUSP10, DUSP23, DUSP6, DYNC1I1, DYNC2I2, DYNLT2B, DYRK1B, DYSF, DZIP1, DZIP1L, EBF1, EBPL, ECM1, EDA, EEF1A2, EFCAB14, EFNB2, EFNB3, EGF, EGFL7, EGR2, EHD2, EID3, EIF4E3, ELAPOR1, ELF3, ELOVL4, ELOVL7, EMP1, EMP2, ENDOD1, ENDOU, ENOX1, ENPP4, ENTPD2, EPB41L3, EPB41L4B, EPCAM, EPGN, EPHA10, EPHA4, EPHA6, EPHA7, EPHB6, EPOR, EPSTI1, ERBB4, ERC2, ERCC5, ERRFI1, ESD, ESPN, ESR1, ESR2, ESRP1, ESYT3, EVC2, EXO5, F2R, F3, F5, FA2H, FABP4, FABP6, FAM107A, FAM110C, FAM114A1, FAM131B, FAM131C, FAM13C, FAM167B, FAM177B, FAM241B, FAM43B, FAM78B, FAP, FAR2, FARP1, FAT1, FAT3, FBLN1, FBN1, FBP1, FBXL3, FBXO10, FBXO2, FBXO32, FCGBP, FCHSD1, FCMR, FETUB, FGD3, FGF1, FGF12, FGF14, FGF22, FGF7, FGFR1, FGL2, FHL1, FILIP1, FKBP11, FKBP1B, FLI1, FLNC, FLRT3, FLVCR2, FMN1, FMN2, FMO5, FNDC3A, FOXQ1, FREM1, FRMD3, FRMD6, FRMPD3, FRY, FSIP2, FSTL5, FTCD, FTCDNL1, FUT8, FUT9, FYB1, FZD7, GAB3, GABRA1, GABRA2, GABRA3, GABRB2, GABRG1, GABRG3, GABRQ, GADD45A, GADD45G, GALNT12, GALNT14, GALNT5, GAP43, GAREM2, GARIN1A, GARIN1B, GAS6, GASK1B, GBP1, GBP2, GBP4, GBP5, GBP7, GBX1, GCNT3, GDF11, GDF15, GEM, GGACT, GGT7, GHR, GIMAP2, GIMAP5, GIMAP6, GJB2, GJC2, GK, GLDC, GLI1, GLI2, GLI3, GLIPR1, GLIPR2, GLIS2, GLMP, GLRB, GLRX, GLT8D2, GMNC, GNA14, GNB3, GOLGA7B, GOLGA8G, GPC4, GPC6, GPD1L, GPER1, GPR137B, GPR146, GPR150, GPR156, GPR162, GPR173, GPR180, GPR37, GPR39, GPR4, GPR82, GPR85, GPR87, GRAMD1C, GRAMD2B, GRAP, GREM1, GRIA3, GRID1, GRIN2A, GRIP2, GRM1, GRTP1, GSDME, GSN, GSTO2, GTF3C4, GUCY1A1, GUCY1A2, GYPC, H2AC6, H2BC12, H2BC21, HACL1, HADH, HAO1, HAP1, HAVCR1, HAVCR2, HBEGF, HCAR1, HECW1, HELB, HELZ2, HEPHL1, HERC6, HES2, HES7, HESX1, HGD, HGF, HHAT, HHIPL2, HHLA2, HKDC1, HLA-DMA, HLA-F, HLF, HLX, HMOX1, HNRNPA1L2, HOXA3, HOXA5, HOXA6, HOXB9, HOXC8, HOXD13, HPCAL4, HPSE, HR, HRCT1, HS3ST1, HS3ST3B1, HS3ST5, HS6ST2, HSD11B1, HSD17B14, HSD17B6, HSD17B8, HSD3B7, HSDL2, HSH2D, HSPB8, HTRA1, IDS, IER5L, IFI16, IFI27, IFI27L2, IFI35, IFI44, IFI6, IFITM1, IGF1R, IGF2, IGF2BP1, IGFBP3, IGFBP5, IGFBP6, IGSF3, IKZF2, IL11, IL12RB1, IL13RA2, IL15, IL17REL, IL18R1, IL1A, IL1R1, IL1R2, IL1RAPL2, IL1RN, IL31RA, IL32, IL33, IL33R, IMPG2, ING1, INHBA, INKA1, INPP5J, INSC, INSIG1, INTS6, IPO5, IQGAP2, IRF5, IRF6, IRF7, IRX5, ISG15, ITGA1, ITGA4, ITGA5, ITGB2, ITGB4, ITGB6, ITGBL1, JAGN1, JAK2, JAKMIP3, JAM3, JDP2, KANK2, KCNB1, KCNC3, KCND1, KCNE4, KCNF1, KCNG1, KCNG3, KCNH8, KCNJ12, KCNJ14, KCNJ15, KCNJ2, KCNJ6, KCNK10, KCNK12, KCNK13, KCNK15, KCNK2, KCNK3, KCNMA1, KCNMB2, KCNN3, KCNQ2, KCP, KCTD12, KDELR3, KIAA1958, KIF21B, KITLG, KLC3, KLF12, KLF5, KLF6, KLHDC9, KLHL35, KMO, KPNA3, KPNA7, KREMEN2, KRT15, KRT19, KRT20, KRT32, KRT34, KRT37, KRT38, KRT6A, KRT75, KRT80, KRTAP2-3, KSR1, KSR2, LAD1, LAMP1, LASP1, LCE3D, LCE3E, LCN2, LCP1, LFNG, LGALS2, LGR5, LIG4, LIPG, LMO1, LMO2, LOXL1, LOXL3, LPAR6, LPCAT2, LPL, LPO, LRATD1, LRATD2, LRCH1, LRFN5, LRG1, LRIG1, LRMDA, LRP1, LRRC31, LRRC61, LRRC63, LRRK2, LRRN3, LRRTM3, LSAMP, LTBP1, LUM, LUZP2, LYPD1, LYPD6, LYST, LYZ, LZTS3, MAGEA1, MAGEA10, MAGEA11, MAGEA4, MAGEA6, MAGEH1, MAGI2, MAMSTR, MAN1A1, MAP1A, MAP2, MAP3K15, MAP3K7CL, MAP6, MAPK15, MAPK8IP2, MASP1, MBNL2, MCAM, MCF2L2, MCM9, MED4, MEI1, MELTF, MEOX1, METRNL, METTL27, MFGE8, MGAM2, MGAT5, MGAT5B, MICAL1, MICB, MILR1, MISP, MKRN2OS, MLLT11, MME, MMP1, MMP10, MMP11, MMP13, MMP14, MMP2, MMP24, MMP24OS, MMP25, MMP3, MMP7, MMP9, MMRN2, MNMIP1, MOSPD3, MOXD1, MPP1, MPP2, MPZL2, MR1, MRAP2, MRAS, MRGPRX3, MRPS2, MSMP, MSR1, MSS51, MSTN, MT1F, MT1X, MTMR11, MTMR8, MTSS1, MTUS1, MUC13, MUC5AC, MUC5B, MUC6, MVB12B, MVP, MX1, MX2, MXRA8, MYB, MYCBP, MYCBP2, MYEF2, MYEOV, MYH10, MYH14, MYH15, MYL10, MYLK, MYO7A, MYOM3, MYPN, MZT1, NACAD, NALCN, NALF2, NAV1, NAV2, NAV3, NAXD, NCALD, NCAM1, NCAM2, NCF2, NCKAP5, NDFIP2, NDNF, NDRG1, NDRG4, NDUFC1, NEB, NEBL, NEK5, NEURL1, NEURL3, NFATC2, NHERF2, NHLRC1, NIBAN1, NID1, NID2, NIPAL4, NIPSNAP3A, NKAIN3, NKX3-1, NLRC5, NOD2, NOL4, NOL4L, NOS1, NOSTRIN, NOX5, NPB, NPM2, NPNT, NPR3, NPTX2, NPTXR, NPW, NR4A1, NR5A2, NR6A1, NRARP, NRBP2, NRCAM, NRG1, NRP2, NRTN, NRXN1, NSMCE1, NTN4, NTNG1, NTNG2, NTS, NUDT15, NUP210, NWD1, NXF3, NXPE3, NYNRIN, OAS2, OASL, OBI1, OCA2, OGN, OLFM2, OLFML2B, OMD, ONECUT1, OR14K1, OR2L13, OR2L3, OSBP2, OSBPL10, OSBPL6, OTULINL, OVGP1, OXTR, P2RX7, P3H3, P4HA2, P4HA3, PADI2, PAG1, PALD1, PALM, PALM2AKAP2, PANX2, PAPLN, PAPPA, PAPPA2, PAQR3, PAQR7, PAQR9, PARD3B, PARD6G, PARM1, PARP10, PARP11, PCBP3, PCBP4, PCCA, PCDH1, PCDH15, PCDH7, PCDHAC2, PCDHGA5, PCDHGC5, PCGF5, PCID2, PCSK1N, PCSK5, PCSK9, PDCD1LG2, PDE1A, PDE3A, PDE4B, PDGFD, PDGFRA, PDGFRB, PDLIM3, PDP1, PDPN, PDZD2, PDZD7, PELI2, PER2, PFN4, PGF, PGM5, PHLDA2, PHLDA3, PHOSPHO1, PIBF1, PID1, PIGR, PIK3R3, PINK1, PKDCC, PKHD1, PKIG, PKN3, PLA1A, PLA2G4A, PLA2G4C, PLA2G7, PLAAT4, PLAGL2, PLAT, PLB1, PLCG2, PLCL2, PLCXD3, PLD5, PLEKHA4, PLEKHF1, PLEKHG4, PLPPR4, PLPPR5, PLXDC2, PLXNC1, PMEPA1, PMP22, PMPCA, PNLIPRP3, PNPLA7, PNRC2, POF1B, POGLUT2, PON1, POSTN, POU3F2, PPARA, PPARD, PPARG, PPEF1, PPFIBP2, PPP2R2B, PPP4R4, PRAC1, PRAME, PRDM1, PRDM8, PRG4, PRLR, PROCA1, PROM2, PROX1, PRPH, PRR29, PRR3, PRRG4, PRRT2, PRRX1, PRRX2, PRSS12, PRSS23, PRSS35, PRTG, PRUNE2, PSMB9, PSORS1C1, PSTPIP2, PTCH1, PTCH2, PTCHD1, PTGS1, PTGS2, PTHLH, PTK7, PTP4A3, PTPN20, PTPN22, PTPRB, PTPRG, PTPRM, PTPRU, PXK, PXYLP1, PYCARD, RAB11FIP4, RAB17, RAB20, RAB31, RAB33A, RAB39B, RAB3B, RAB5A, RAB6B, RAD21L1, RADIL, RAET1G, RAET1L, RAP1GAP, RAP2A, RASA3, RASD1, RASGEF1B, RASL11A, RASSF2, RASSF4, RASSF6, RASSF9, RB1, RBM26, RBM47, RBMS3, RBP7, RBPMS, RCAN2, RCBTB1, RCBTB2, RCN3, RDM1, REC8, REEP2, REG4, RERG, RET, RETREG1, RFTN2, RFX8, RGCC, RGS11, RGS14, RGS17, RGS22, RGS3, RGS4, RGS7BP, RGS9, RHBDL2, RHOH, RIMKLB, RIMS3, RMND5A, RNASEH2B, RNF112, RNF128, RNF180, RNF182, RNF208, RNF43, ROBO4, RORA, RORB, ROS1, RPL14, RPL32, RPL7A, RPRML, RRM2, RSAD2, RSPH1, RSPO2, RTL5, RTL9, RTN4R, RUNDC3A, RXRA, RYR3, S100A14, S100A9, S100P, SAA1, SAA2, SAA2-SAA4, SAA4, SAMD9, SAMD9L, SAMSN1, SARDH, SARM1, SATB1, SBSN, SCAF4, SCARA5, SCEL, SCG5, SCML1, SCN2A, SCN3A, SCN9A, SCNN1A, SCNN1G, SDC3, SDCBP2, SDSL, SEC14L4, SELL, SELPLG, SEMA3B, SEMA3C, SEMA3F, SEMA3G, SEMA4G, SEMA5A, SEMA6A, SEMA6B, SEMA7A, SERHL2, SERPINA1, SERPINA6, SERPINB2, SERPINB7, SERPIND1, SERPINE1, SERPINF1, SETDB2, SH2D1B, SH3BP1, SH3PXD2A, SH3RF2, SHC3, SHC4, SHH, SHISA2, SHISA4, SIDT1, SIMC1, SIPA1L2, SIX3, SLA, SLAIN1, SLC12A5, SLC14A1, SLC15A1, SLC15A3, SLC16A14, SLC25A23, SLC27A2, SLC2A10, SLC2A12, SLC2A3, SLC35G2, SLC37A1, SLC37A2, SLC40A1, SLC41A2, SLC43A3, SLC44A1, SLC45A1, SLC4A10, SLC4A8, SLC5A3, SLC66A1, SLC66A3, SLC67A1, SLC7A7, SLC7A8, SLC8A1, SLC8B1, SLC9A9, SLC9D1, SLCO2B1, SLITRK3, SLITRK5, SLPI, SMARCD3, SMCO4, SMIM29, SMIM3, SMIM31, SMO, SMTN, SNAI1, SNCAIP, SNCG, SNX10, SNX29, SNX30, SOCS1, SOD3, SOWAHB, SOX2, SOX21, SOX30, SPAG17, SPHK1, SPINK13, SPINK5, SPMIP4, SPOCK1, SPOCK3, SPON1, SPRY1, SPRY2, SPRYD7, SPSB2, SPTB, SPTBN5, SPTSSB, SRPRA, SRPX, SRPX2, SSC4D, SSPN, SSTR1, SSTR5, SSX1, ST14, ST6GALNAC1, ST8SIA5, STARD8, STATH, STC1, STIMATE-MUSTN1, STK24, STK31, STMN3, STOX2, STRA6, STT3B, STUM, STX11, SUCLA2, SUGT1, SULF2, SULT1C2, SULT1C4, SUN3, SUSD4, SYK, SYNC, SYNE1, SYNE2, SYNPO, SYNPO2, SYT1, SYT11, SYT12, SYT13, SYT14, SYT16, SYT17, SYT7, SYT9, SYTL2, TACR1, TACR2, TAF7, TAF7L, TAFA3, TAGLN3, TAL1, TAP1, TAPBPL, TBC1D4, TBC1D8B, TBCEL, TBX2, TBX20, TBX3, TCF7, TCIM, TCTA, TDRD3, TDRP, TENT5B, TENT5C, TERT, TEX30, TFAP2C, TFDP1, TFEB, TFEC, TFF1, TFF2, TFF3, TGDS, TGFB1I1, TGFB2, TGFBI, TGM4, THBS2, THEMIS2, THRB, TIE1, TIMP4, TINAGL1, TIPE3, TJP3, TLCD1, TLCD4, TLE2, TLE6, TLR2, TLR3, TLR5, TM4SF19, TM9SF2, TMC1, TMC8, TMCC2, TMCC3, TMEFF2, TMEM121, TMEM139, TMEM140, TMEM158, TMEM171, TMEM200A, TMEM200B, TMEM200C, TMEM220, TMEM221, TMEM229B, TMEM232, TMEM233, TMEM25, TMEM255B, TMEM266, TMEM45A, TMEM47, TMEM51, TMEM54, TMEM61, TMEM86B, TMOD1, TMT1B, TMTC4, TNFAIP2, TNFAIP6, TNFRSF14, TNFRSF9, TNIK, TNIP2, TNS1, TNS2, TNS4, TP53I11, TP63, TPMT, TPP2, TPPP, TRABD2A, TRAF1, TREM1, TRIM13, TRIM22, TRIM31, TRIM36, TRIM54, TRIM6, TRIM63, TRIM71, TRIM9, TRPC5OS, TRPM8, TRPV2, TRPV3, TRPV4, TSEN2, TSPAN13, TSPAN18, TSPEAR, TSPOAP1, TTC22, TTC39A, TTLL7, TTN, TTPA, TUB, TUBA1A, TUBAL3, TUBB2A, TUBB2B, TUBB3, TUBB4A, TUBGCP3, TXN, TXNDC15, TXNDC2, UBAC2, UBE2D4, UBE2L6, UCHL3, UCN, UCP2, UGGT2, UGT1A1, UGT1A8, ULBP1, ULBP2, UNC13D, UNC5C, UPF3A, UPP1, URM1, USP12, USP2, UTP14C, UTS2, VASH1, VCAM1, VEPH1, VGF, VGLL2, VLDLR, VMAC, VN1R1, VPS36, VSTM2L, VWA3B, VWA5A, VWA7, WDFY2, WDR72, WIPF1, WNK2, WNK4, WNT2, WNT7B, WSCD1, WWC3, XAF1, XAGE2, XIRP2, XKR9, XYLT1, YPEL1, YPEL4, YPEL5, ZBTB18, ZBTB20, ZBTB34, ZBTB43, ZBTB47, ZC2HC1C, ZC3H12B, ZC4H2, ZCWPW2, ZDHHC1, ZDHHC11, ZFP14, ZFP82, ZIC2, ZIC5, ZMAT4, ZMIZ1, ZMYND15, ZNF100, ZNF117, ZNF140, ZNF141, ZNF185, ZNF189, ZNF222, ZNF223, ZNF253, ZNF256, ZNF260, ZNF268, ZNF28, ZNF280A, ZNF300, ZNF320, ZNF350, ZNF365, ZNF367, ZNF37A, ZNF383, ZNF404, ZNF420, ZNF429, ZNF43, ZNF461, ZNF467, ZNF468, ZNF470, ZNF486, ZNF491, ZNF493, ZNF506, ZNF527, ZNF529, ZNF551, ZNF577, ZNF583, ZNF585A, ZNF585B, ZNF595, ZNF606, ZNF607, ZNF613, ZNF614, ZNF615, ZNF618, ZNF641, ZNF648, ZNF649, ZNF665, ZNF671, ZNF680, ZNF681, ZNF703, ZNF718, ZNF721, ZNF736, ZNF738, ZNF761, ZNF772, ZNF804B, ZNF813, ZNF814, ZNF816, ZNF850, ZNF860, ZNF883, ZNF91, ZPLD1, ZYG11A
Column: 42003_2021_2520_MOESM8_ESM.xlsx-Supplementary_Data_1-Symbol
Caption: CdGAP-depleted PC-3 cells compared to control shRNA PC-3 cells. Differential gene expression analysis identified **1**  Supplementary Data 1

Paper: PMC8423782
